Source: Rummagene, which extracts columns of genes from supplementary tables. Genes are given as human symbols even where the study used another organism, and not in the table's order.

Genes (40): BCL6, CCL2, CCR7, CCR8, CD163, CD19, CD1C, CD2, CD3D, CD3E, CD68, CD79A, CD86, CD8A, CD8B, CEACAM8, CSF1R, EPCAM, FOXP3, GATA3, GZMB, IFNG, IL10, IL17A, IL21, ITGAM, ITGAX, LAG3, MLH1, MS4A4A, PDCD1, PMS2, PTGS2, STAT1, STAT3, STAT4, STAT5A, STAT6, TBX21, TGFB1
Column: ijgm-14-7907.nxml--Gene_Marker
Caption: and mismatch repair genes (Figure 8). Some of the correlation information is summarized in **Table 1**  The Relationship Between CHMP7 and Different Cell Markers of Immune Cells in COAD and LAMLCD19CD79ACD8ACD8BITGAX0.180CD1CPTGS20.0310.164MS4A4A0.148CD163CSF1RCD86CCR7ITGAMCEACAM8CD3DCD3ECD2LAG30.188GZMBPDCD1CCL2IL10CD68BCL6IL21TBX21STAT4STAT1IFNGGATA3STAT6STAT5ASTAT3IL17AFOXP3CCR8TGFB1MLH10.0010.143PMS2EPCAM

Paper: PMC8590578
